Source: Rummagene, which extracts columns of genes from supplementary tables. Genes are given as human symbols even where the study used another organism, and not in the table's order.

Genes (6): TP53 INS MAPK3 IL6 TNF VEGFA
Column: main.nxml--Gene
Caption: of ligand-receptor binding and the higher the possibility of action. The molecular docking results (**Table 2**)  The binding energy values of the core compounds in HLJDD and their corresponding targetsIL-6INSMAPK3TNFTP53VEGFA

Paper: PMC9005230
